Source: Rummagene, which extracts columns of genes from supplementary tables. Genes are given as human symbols even where the study used another organism, and not in the table's order.

Genes (38): ACOX3 AKR1B1 ALDH1B1 ANO10 ARMC9 ATP2B4 B2M BCAT1 BIN1 C3 CAV1 CD70 CD99 CKAP4 CNN3 COL6A2 COL6A3 COL7A1 COPZ2 CPA4 CPPED1 CTSB CYRIA DCBLD2 DKK3 DOP1B DPYSL3 EPS8L2 FHL1 FHL2 FKBP10 FKBP7 FLNC FN1 PTGFRN PYCARD SPARC TUBA4A
Column: pone.0134727.pdf-2-HLA-C

Genes (38): ABAT ARHGDIB COXFA4L3 EPHX1 F11R FAM114A1 GBP1 GBP2 GLS GPX1 GSN HM13 ICAM1 ITGA3 ITGAV ITPR3 KRT1 KRT10 KRT9 L1CAM LAMB1 LASP1 LGALS3 LRP1 MAP1B ME1 MICAL2 MMP14 MYH9 MYL12A MYL9 NIBAN1 POFUT2 PRSS1 PTGES2 SLC16A3 STAT2 TRIM16
Column: pone.0134727.pdf-3-FUCA1

Genes (31): CARS2 CAVIN1 CTSA LCP1 PDLIM1 PEA15 PML PNKD RAI14 RALGPS2 RCN1 S100A2 S100A6 SAMHD1 SELENOM SERPINB2 SERPINH1 SH3BP4 SNX18 SNX3 STC2 TGM2 TPM1 UAP1L1 UBA6 UBA7 UNC13D VAT1 VIM WDFY1 WIPI1
Column: pone.0134727.pdf-4-OAS3

Paper: PMC4521931
